Gene lists read by software from the paper's tables and supplementary files (Rummagene). Names were converted to human gene symbols, whatever the organism studied; row order is not kept.

Genes (5): AKT1, MAPK3, SRC, GRB2, MAPK1
Column: v1.xml-Table_3-Gene

Paper: PMC13513281
